Paper: PMC11850601
Source: Rummagene, which extracts columns of genes from supplementary tables. Genes are given as human symbols even where the study used another organism, and not in the table's order.

Column: 44298_2025_92_MOESM1_ESM.pdf-1-Target
Genes (6): IRF1, IL2, RPL18, IL6, IL10, IL4
